Paper: PMC8887836
Source: Rummagene, which extracts columns of genes from supplementary tables. Genes are given as human symbols even where the study used another organism, and not in the table's order.

Column: v1.xml-Table_2-a_DNA-binding_transcription_factors
Genes (8): WT1, STAT3, ZNF224, GTF2B, SF1, SRY, ARHGAP24, TBP
